Paper: PMC12685885 (part 9 of 13)
Source: Rummagene, which extracts columns of genes from supplementary tables. Genes are given as human symbols even where the study used another organism, and not in the table's order.

Column: Table1.xlsx-Table_S9-Gao_PanFibroblast_c08_RGS5_fibroblast
Genes (370): A2M, ABCC9, ABTB1, ACTA2, ACTB, ACTN4, ADAMTS1, ADAMTS4, ADAP2, ADCY3, ADGRA2, ADGRF5, ADIRF, ADISSP, AGRN, ALDOA, ANGPT1, ANGPT2, ANKRD10, ANO1, ANP32A, ANXA6, APOLD1, ARHGAP1, ARHGAP10, ARHGAP15, ARHGAP17, ARHGAP29, ARHGDIB, ARHGEF17, ARHGEF7, ARID5A, ARPC2, ARPC3, ARPC5, ASAH1, ASAP1, ATF3, ATP5F1A, ATP5F1B, ATP5F1C, ATP5F1D, ATP5MC2, ATP5MC3, ATP5MF, ATP5MG, ATP5PB, ATP5PD, ATP5PF, B2M, B3GNT2, BAX, BEX3, BGN, BST2, BTG1, C11orf96, C1QTNF1, C1orf54, CALD1, CALM1, CALM2, CAMK2N1, CAP1, CAV1, CAV2, CAVIN1, CAVIN3, CCDC102B, CCND1, CD248, CD36, CD59, CDC42BPA, CDH6, CEBPD, CFL1, CHCHD10, CHN1, CHURC1, CLIC1, CLMN, CNN3, COBLL1, COL18A1, COL4A1, COL4A2, COL5A3, COX4I2, COX5B, COX6A1, COX7A1, COX7B, COXFA4L2, CPE, CPM, CRIM1, CRIP1, CRIP2, CRISPLD2, CSNK1E, CSPG4, CSRP2, CYBA, CYSTM1, DAAM2, DBNDD2, DLC1, EBF1, ECE1, EDNRA, EDNRB, EEF1G, EFHD1, EGFL6, EGFLAM, EHD2, ELOB, ENPEP, EPAS1, EPB41L1, EPHX1, EPS8, ESAM, ETS1, EZR, FABP4, FABP5, FAM13C, FAM162B, FAT1, FBLIM1, FILIP1, FILIP1L, FKBP5, FOXS1, FRZB, FXYD6, GABARAP, GAPDH, GGT5, GJA4, GJC1, GMFG, GPI, GPM6B, GRK5, GSTK1, GUCY1A1, GUCY1A2, GUCY1B1, H1-10, H2AJ, HES4, HEYL, HIF1A, HIGD1B, HIP1, HLA-A, HLA-B, HLA-C, HLA-F, HMOX2, HOPX, ID3, ID4, IFI27, IFI6, IFIT3, IFITM1, IFITM2, IFITM3, IGFBP2, IGFBP7, INAFM1, INPP4B, IRAG1, ISG15, ISYNA1, ITGA1, ITGA7, ITGB1, ITM2C, JAG1, JAK1, KCNE4, KCNJ8, KIAA0040, KLF9, KLHL23, KRT18, KTN1, LAMA4, LAMC1, LAPTM4B, LBH, LDHB, LGI4, LHFPL6, LMOD1, LOXL2, LPP, LRRC32, LRRFIP1, LURAP1L, LZTS1, MAGED2, MAP1B, MAP1LC3A, MAP3K20, MAP3K7CL, MAPRE2, MARCKSL1, MCAM, MEF2C, MFGE8, MGLL, MIF, MOCS1, MPRIP, MT-ATP8, MT-ND4L, MTHFD2, MYH9, MYL12A, MYL6, MYL9, MYLK, MYO1B, NCK2, NDRG2, NES, NEURL1B, NID1, NID2, NME2, NOTCH3, NR2F2, NREP, NRP1, NT5DC2, OAZ2, OLFML2A, OLFML2B, OSTF1, PACSIN2, PAG1, PARM1, PAWR, PDE1A, PDE5A, PDGFA, PDGFRB, PDLIM1, PEAK1, PELO, PFN1, PGF, PHLDA1, PLXDC1, PLXND1, PMEPA1, POMP, PPIA, PPP1R12A, PPP1R12B, PPP1R14A, PRKG1, PRXL2A, PSME1, PTEN, PTGIR, PTK2, PTMA, PTMS, PTP4A3, PTPRK, RAC1, RACK1, RASAL2, RASD1, RASGRP2, RASL11A, RASL12, RBPMS, RCAN2, RCSD1, RERG, RFTN1, RGS16, RGS5, RHOC, RNASEK, RNF152, ROCK1, ROCK2, RSU1, S1PR3, SELENBP1, SELENOW, SEM1, SEMA5A, SEPTIN11, SEPTIN4, SEPTIN7, SEPTIN9, SERPINH1, SGIP1, SH3BGRL, SH3KBP1, SLC25A5, SLC2A3, SLC38A2, SLC44A2, SLC7A2, SLCO3A1, SLIT3, SMOC2, SNRK, SNX6, SORBS3, SPARC, SPARCL1, SPATS2L, SPECC1, SPTBN1, SSRP1, STEAP4, STOM, SYDE1, SYNE2, SYNPO2, SYTL2, TACC1, TAGLN, TAGLN2, TBC1D1, TBX2, TFPI, TGFB1I1, TGFBI, THY1, TINAGL1, TJP1, TLN1, TM4SF1, TMEM204, TMEM47, TMSB4X, TNS1, TNS2, TNS3, TPI1, TPM1, TPM2, TPM4, TPPP3, TRIB2, TRPC6, TSPAN3, TUBA1B, UACA, UBA2, UQCRC1, UTRN, VASP, VCL, YWHAB, YWHAZ, ZEB2

Column: Table1.xlsx-Table_S9-Gao_PanFibroblast_c09_CTNNB1_myofibroblast
Genes (111): AHI1, AKAP9, ANKRD11, ANTXR1, ARGLU1, ASPN, ATRX, B4GALT1, BLVRB, BPTF, CDH11, CHD9, CHPF, COL1A1, COL1A2, COL3A1, COL5A1, COL5A2, COL6A1, COL6A3, COL8A1, CTNNB1, CTTN, DDX17, DPYSL3, DST, ELN, FAP, FBN1, FN1, FNBP4, FNDC3B, GLG1, GOLGB1, HNRNPH1, HP1BP3, HSPG2, IGFBP3, ITGB5, LAMB1, LAMB2, LIMA1, LRP1, LTBP3, LUC7L3, MACF1, MBNL1, MDK, MMP14, MPHOSPH8, MRC2, MT-ATP6, MT-CO1, MT-CO2, MT-CO3, MT-CYB, MT-ND1, MT-ND2, MT-ND3, MT-ND4, MT-ND6, MXRA5, N4BP2L2, NKTR, ODF2L, PCM1, PHF14, PHLDB1, PLAGL1, PLEC, PLOD2, PLXDC2, PNISR, POSTN, PPFIBP1, PRP4K, PXDN, RBM25, RBP1, RNF213, RNMT, RRBP1, RSRP1, RUNX1, RUNX1T1, SCAF11, SEC31A, SETD5, SF3B1, SH3PXD2A, SNRNP70, SON, SPARC, SRRM2, SRSF11, SULF1, SYNE1, TAF1D, TCF25, TCF4, THBS1, THBS2, TIMP2, TNRC6B, TRA2A, TTC3, UACA, VMP1, WSB1, ZNF638, ZRANB2

Column: Table1.xlsx-Table_S9-Gao_PanFibroblast_c11_HOPX_myofibroblast
Genes (311): A2M, ABHD2, ACTG1, ADAMTSL2, AEBP1, AKAP12, AKAP13, ANKH, ANO1, ANXA5, AOPEP, APCDD1, ARHGAP18, ARLN, ARMC10, ASPN, ATF3, ATP10D, ATP5F1A, ATP5F1C, ATP5F1D, ATP5F1E, ATP5IF1, ATP5MC1, ATP5MC2, ATP5MC3, ATP5MG, ATP5MJ, ATP5PD, ATP5PF, ATP5PO, ATP9B, BBLN, BEX3, BGN, BLOC1S6, BMPR2, BOD1L1, BRI3, BST2, C11orf58, C11orf96, C12orf57, C19orf53, C1QTNF5, C1orf122, C1orf54, C2CD3, C6orf62, C7, CALD1, CALM1, CAVIN1, CCDC142, CCDC71L, CCN1, CCN2, CCN4, CCNI, CD302, CD81, CDC42EP3, CDC42EP5, CDH11, CDK2AP1, CEBPD, CFAP54, CHLSN, CHST12, CIAO2B, CLEC11A, CLEC14A, COL10A1, COL15A1, COL16A1, COL3A1, COL4A1, COL4A2, COL4A4, COL8A1, COMP, COPS9, CRLF1, CSRP1, CTHRC1, CYP1B1, CZIB, DAAM1, DCBLD2, DDX39B, DIO2, DKK3, DNAJC21, DNAJC25-GNG10, DUOX2, DUSP6, EEF1G, EGR2, EGR3, EIF3C, EIF3CL, ELOB, EMCN, EMILIN1, ENAH, ENC1, ENG, ENPP1, EPS8, EVA1B, F2R, FAP, FBLIM1, FBLN5, FBXO32, FBXO48, FHL2, FHL3, FILIP1L, FMO3, FRZB, GADD45A, GGT5, GNAI1, GNAS, GOLGB1, GPC3, GUCY1A1, GUCY1A2, HDGFL3, HEYL, HOPX, HTR2B, ID4, IER5L, IGFBP2, IGFBP3, IGFBP5, IGFBP7, INAFM1, INHBA, INTS6, ISLR, ITGA1, ITGB1, ITGBL1, ITPRID2, ITPRIPL2, JCAD, JUND, KANK2, KLF2, KPNA5, L2HGDH, LAMA2, LAMB1, LAMC3, LAMP5, LIMS1, LMO4, LMO7, LOC102724594, LRRC58, LTAP1, LTBP1, LTBP2, LUM, LXN, MAP2K2, MAP4, MARCKS, MATN2, MEIS2, MFRP, MGP, MICAL2, MICOS13, MMP23B, MORC4, MOXD1, MTHFD1, MXRA7, MYH10, MYH9, MYL12A, MYL12B, MYLK, MYO1D, NABP1, NAP1L1, NBPF14, NBPF19, NBPF9, NEDD4, NES, NEXN, NME1-NME2, NME2, NMNAT3, NOP53, NPC2, NR2F1, NR2F2, NREP, NRP1, NRXN2, NTM, ORC4, PALLD, PCSK1N, PDGFC, PDLIM2, PDLIM3, PEDS1-UBE2V1, PELO, PHLDA3, PHLDB1, PIGN, PLXDC2, PNPT1, POSTN, PPFIBP1, PPP1R14B, PRELP, PRSS23, PTEN, PTN, RAB3B, RACK1, RAMP1, RAPGEF5, RBIS, RCN3, REL, REX1BD, RNASEK, RORA, RPL17, RPL17-C18orf32, RPL30, RPL36A, RPL36A-HNRNPH2, RPS10, RPS10-NUDT3, RPS4Y1, RRAS, RTRAF, SELENOF, SELENOH, SELENOM, SELENOP, SELENOW, SEM1, SEMA6B, SEPTIN11, SERPINE1, SFRP1, SFRP4, SKIL, SMIM26, SMIM3, SPATS2L, SPON2, SPTBN1, SRGN, SRPX2, SSPN, SULF1, SVIL, SYNE1, SYTL2, TAGLN, TBC1D15, TBC1D8B, TCEAL4, TCF21, TCIM, TENT5A, TGFB1, TGM2, THBS1, TIMP1, TIMP3, TJP1, TMEM204, TMEM212, TNC, TNS1, TNS3, TOMM6, TPGS1, TPM1, TPM4, TPT1, TRIM56, TRIP11, TRIR, TSHZ2, TSPAN2, TTC3, UACA, UBE2V1, UNC5B, URGCP-MRPS24, VCAN, VEGFB, YIPF6, ZBTB20, ZEB1, ZNF385D, ZNF704

Column: Table1.xlsx-Table_S9-Gao_PanFibroblast_c12_MSLN_mesothelial_cells
Genes (244): ALDH1A3, ALDH2, ANGPTL4, ANKRD28, ANXA1, ANXA2, AOX1, ARID5B, ARL4D, ATF3, ATP2B1, BCHE, BEX3, BIRC3, BTG2, C2, C3, CALB2, CAV1, CCDC71L, CCDC80, CCL2, CCN1, CCNL1, CD200, CENPW, CFB, CFI, CLDN1, CLDN11, COL8A1, CPE, CPXM1, CRABP2, CRYAB, CSRNP1, CTNNAL1, CXADR, CXCL2, CYSTM1, DCBLD2, DDX21, DUSP1, DUSP23, EFEMP1, EGFL6, EGR3, EIF3M, EMP1, ERRFI1, EVA1C, EZR, FKBP11, FLRT2, FOSB, FOSL2, GADD45A, GAS1, GATA6, GJA1, GPRC5A, GYPC, HAS1, HBA2, HBB, HEG1, HINT1, HLA-DRA, HMGA1, HP, HSP90AB1, HSP90B1, HSPA5, HSPD1, HSPE1, ICAM1, ID1, ID2, IER3, IGF1, IL18, IL1R1, IL6, JUND, KDM6B, KLF5, KLF6, KRT18, KRT19, KRT8, LMCD1, LXN, MAFF, MAP3K8, MARCKSL1, MCL1, MEDAG, MEIS2, MEST, MMP19, MSLN, MT1E, MT1X, MT2A, MYC, NABP1, NAMPT, NAP1L1, NFIL3, NFKBIA, NFKBIZ, NNMT, NPM1, NR2F1, NR4A1, NR4A2, NR4A3, NUCB2, OCIAD2, ODC1, OGN, OSR1, PAPPA, PDLIM3, PDLIM4, PDPN, PHGDH, PIM1, PLAUR, PLIN2, PLOD2, PNRC1, PRDX6, PROCR, PTGDS, PTGER3, PTGIS, PTPRF, RACK1, RARRES1, RARRES2, RASSF8, REL, RGS4, RHOU, RPL10A, RPL11, RPL12, RPL13, RPL13A, RPL15, RPL21, RPL23, RPL23A, RPL26, RPL27, RPL27A, RPL3, RPL31, RPL32, RPL34, RPL35A, RPL36, RPL36A, RPL37, RPL37A, RPL38, RPL4, RPL5, RPL7, RPL8, RPL9, RPLP1, RPS10, RPS11, RPS12, RPS14, RPS15A, RPS16, RPS17, RPS18, RPS19, RPS2, RPS20, RPS24, RPS26, RPS27A, RPS29, RPS3, RPS4X, RPS5, RPS6, RPS8, RPS9, RPSA, RSPO3, S100A10, S100A16, SAT1, SDC4, SELENOP, SEMA3B, SERINC5, SERPINE1, SEZ6L2, SFRP4, SGK1, SH3GLB1, SLC16A1, SLC20A1, SLC39A8, SLC7A2, SLPI, SOD2, SRGAP1, STEAP1, STMN1, TCEAL2, TCEAL9, TFPI2, TGIF1, TIMP1, TM4SF1, TMEM98, TNFAIP3, TNFRSF12A, TPBG, TPD52L1, TPT1, TRIB1, TSTD1, TUBA1C, TUBB2A, TXNRD1, UGCG, UGP2, UPK3B, USP53, VAMP8, VEGFA, WT1, WTAP, YWHAE, ZNF331

Column: Table1.xlsx-Table_S9-Gao_PanFibroblast_c13_HGF_fibroblast
Genes (641): A2M, ABCA6, ABCA8, ABCC9, ABI2, ACOT13, ACSL6, ACTN4, ADAMTS1, ADAMTS4, ADAMTSL2, ADAMTSL3, ADGRE5, ADH1B, ADI1, ADRA2C, AGTR1, AK3, AKAP12, ALDH1A1, ALDH2, ALDH7A1, AMOTL2, ANGPT1, ANKHD1, ANKHD1-EIF4EBP3, ANKRD11, ANTXR2, AOC3, AOPEP, AP1M1, APOBEC3A, APOL1, ARFGAP2, ARHGAP15, ARHGAP5, ARHGDIB, ARID1B, ARID5B, ARLN, ARMC10, ART4, ATF3, ATP10D, ATP1B1, ATP5F1A, ATP5F1B, ATP5F1C, ATP5F1D, ATP5IF1, ATP5MC1, ATP5MC2, ATP5MC3, ATP5MG, ATP5MJ, ATP5MK, ATP5PB, ATP5PD, ATP5PF, ATP5PO, ATP6AP2, ATP9B, ATRNL1, ATRX, BASP1, BAZ2B, BBLN, BCL2L2-PABPN1, BDH2, BEX3, BLOC1S6, BMPR2, BNIP3L, BOD1L1, BORCS7, BPTF, BRI3, BST2, BTG1, BTG2, C11orf58, C11orf96, C12orf57, C15orf40, C19orf53, C1QTNF5, C1orf122, C1orf54, C2CD3, C5orf24, C6orf62, C7, C9orf78, CALCOCO2, CALD1, CAMK2N1, CCBE1, CCDC102B, CCDC142, CCDC50, CCDC71L, CCL2, CCL21, CCN1, CCN2, CCN4, CCNI, CCNL1, CD302, CD46, CD81, CD82, CDC37L1, CDC42EP3, CDC42EP5, CDKN1C, CDV3, CEBPB, CEBPD, CENPC, CFAP298, CFAP54, CFB, CFH, CFHR1, CFLAR, CHLSN, CHPT1, CHST12, CHST7, CHURC1, CIAO2B, CKB, CLEC3B, CNTN1, COL14A1, COL4A1, COL4A2, COL4A3, COL4A4, COLEC11, COPS9, CP, CPED1, CPVL, CREB3L2, CRIM1, CRISPLD2, CSRP1, CTDSPL, CTNNAL1, CTSD, CWC25, CYB561A3, CYB5A, CYP1B1, CYP51A1, CZIB, DAAM1, DACH1, DDX39B, DDX3X, DDX3Y, DEPP1, DHRS3, DKK3, DNAJA1, DNAJB4, DNAJC1, DNAJC21, DNAJC25-GNG10, DPEP1, DST, DUOX2, DUSP1, DUSP6, ECRG4, EDNRB, EEF1G, EGR1, EGR3, EIF3C, EIF3CL, EIF4A1, EIF4B, ELOB, EMCN, EMID1, EMILIN1, EML4, ENDOD1, ENG, ENPP1, EPAS1, EPB41L2, EPS8, ESCO2, EVA1B, EXOSC7, F2R, FAM120AOS, FAM133B, FAM13C, FAM162A, FAM228B, FAM241A, FAM3C, FAM53C, FBLIM1, FBLN5, FBXO48, FCGRT, FEM1A, FERMT2, FHL2, FILIP1, FILIP1L, FKBP5, FMC1, FMO2, FMO3, FOS, FOSB, FRZB, FSCN3, FTO, FUS, FXYD6, G0S2, GATA6, GATAD1, GBP4, GCC2, GFRA1, GGT5, GMFG, GNAI1, GNAS, GNB5, GNG10, GOLGA8A, GOLGB1, GOSR1, GPC3, GPM6B, GRAMD2B, GSTM2, GTF2H2, GTF2IRD2, GTPBP4, GUCY1A1, GUCY1A2, H1-10, H2AJ, HCLS1, HDGFL3, HGF, HIKESHI, HIPK3, HLA-E, HMOX2, HNRNPA2B1, HNRNPA3, HNRNPD, HNRNPU, HOPX, HOXA10, HPF1, HSD17B12, HSP90AA1, HTR2B, ID4, IER2, IER5, IER5L, IFITM2, IGFBP3, IGFBP7, IL1R1, IL6ST, INAFM1, INSR, INTS6, IREB2, IRF1, IRF2BP2, ITGA1, ITGB1, ITM2B, ITM2C, ITPRID2, ITSN1, JADE1, JDP2, JUN, JUNB, JUND, KAT6B, KCNJ8, KCNK6, KIAA1328, KLF13, KLF2, KLF9, KMT2A, KPNA5, L2HGDH, LAMC3, LAP3, LDB2, LHFPL6, LIFR, LIMA1, LIMS1, LITAF, LMO4, LOC102724594, LONRF1, LPAR6, LPIN2, LRPAP1, LRRC58, LTAP1, LTBR, LUC7L2, LUM, MAFF, MAN1C1, MAP2K2, MAPK10, MARCKS, MATN2, MATR3, MBD2, MBNL2, MBP, MCL1, MEIS1, MEIS2, MESD, MFRP, MGP, MICAL3, MICOS13, MIDN, MINDY2, MIPOL1, MMP23B, MORC4, MOSMO, MOXD1, MT1M, MT2A, MTARC2, MTHFD1, MXD4, MXRA7, MYADM, MYH10, MYL12A, MYL12B, MYLK, MYO10, NABP1, NACA, NAMPT, NAP1L1, NBPF14, NBPF19, NBPF9, NCK2, NDRG2, NEDD4, NEGR1, NEXN, NFASC, NFIA, NFIL3, NFKBIZ, NHERF2, NID1, NME1-NME2, NME2, NMNAT3, NOP53, NPIPB5, NPTN, NPY1R, NR2F1, NR2F2, NR4A1, NR4A3, NRIP1, NRP1, NSD3, NUCKS1, NUCLEOLIN, NUFIP2, OGFRL1, OLFML3, ORC4, OSMR, PABPN1, PALLD, PALM2AKAP2, PARM1, PBX1, PCDH10, PCGF5, PCSK7, PDGFRA, PDLIM1, PDLIM2, PDLIM5, PEBP1, PEDS1-UBE2V1, PELO, PER2, PHACTR2, PHACTR4, PHC2, PHF3, PHLDA1, PIGN, PIP4K2A, PIP4P2, PJA2, PKDCC, PLA2G4A, PLA2R1, PLCXD3, PLEKHB2, PLSCR1, PLXDC2, PNN, PNPT1, POMGNT1, PPHLN1, PPIL4, PPP1CB, PPP1R10, PPP1R14A, PPP1R3B, PPP2CB, PRELP, PRKAR2B, PROS1, PSIP1, PTEN, PTGDS, PTGER1, PTGIR, PTH1R, PTN, PURA, QKI, RAB3B, RACK1, RAMP1, RAPGEF5, RAPH1, RARRES2, RASL11A, RBIS, RBM14-RBM4, RBM4, RBMS3, RBP1, REL, RERG, RESF1, REX1BD, RFTN1, RGPD5, RGS16, RGS2, RIPOR3, RNASEK, RND3, ROCK1, ROCK2, RPAP2, RPL17, RPL17-C18orf32, RPL23, RPL24, RPL30, RPL36A-HNRNPH2, RPL7A, RPS10, RPS10-NUDT3, RPS4Y1, RPS6KA5, RRAS, RSRP1, RTF2, RTRAF, S1PR3, SAMD11, SAMD4B, SAMHD1, SAV1, SBF2, SDC4, SEC14L1, SELENOF, SELENOH, SELENOK, SELENOM, SELENOP, SELENOS, SELENOT, SELENOW, SEM1, SEMA4A, SEMA6B, SEPTIN4, SEPTIN7, SERPINE1, SERTAD1, SETBP1, SFPQ, SFRP1, SH3BP5, SH3D19, SHFL, SIK1, SKIL, SLC2A3, SLC35E3, SLC38A2, SLC60A2, SLIT3, SMARCA5, SMIM26, SMIM3, SNRPN, SOCS2, SOCS3, SP140L, SPART, SPECC1, SPINT2, SPRY2, SPRY4, SPTBN1, SRGN, SRRM2, SRSF7, SRSF9, SSBP3, SSTR2, STAT3, STON1, SVEP1, SYNE1, SYNE2, SYNJ2BP-COX16, SYNPO2, SYTL2, TACC1, TAGLN, TBC1D15, TBC1D8B, TBX3, TCEAL1, TCEAL3, TCEAL4, TCEAL9, TCF21, TCIM, TENT5A, TF, TFPI, TGFBR2, THBS1, THSD4, TIMP3, TINAGL1, TJP1, TLCD2, TLE2, TLE5, TLN1, TMBIM4, TMEM106B, TMEM204, TMEM212, TMEM35B, TMSB4X, TMTC1, TNFSF12, TNS2, TNS3, TOB1, TOMM20, TOMM6, TOP1, TPGS1, TPM1, TPR, TPT1, TRAPPC5, TRIL, TRIM56, TRIP11, TRIR, TSC22D1, TSC22D3, TSPYL1, TUT4, TXNDC5, TXNIP, U2AF1, UACA, UBE2M, UBE2S, UBE2V1, UGCG, URGCP-MRPS24, UTRN, VCL, WASHC4, WASL, WDPCP, XIAP, YIPF6, YPEL3, ZBED6, ZBTB16, ZBTB20, ZEB2, ZFAND5, ZFP36, ZFYVE16, ZNF106, ZNF385D, ZNF526, ZNF605, ZNG1A, ZNG1E

Column: Table1.xlsx-Table_S9-Gao_PanFibroblast_c14_HSPA6_stress-response_fibroblasts
Genes (303): ABHD5, ABL2, ADM, AHSA1, AMD1, ANGPTL4, ANKRD28, ANP32E, ANXA1, APOD, ARID4B, ARID5B, ARIH1, ARL6IP1, ASXL1, ATF3, ATF4, ATP13A3, BAG3, BAZ1A, BHLHE40, BRD2, BTG1, BTG2, BTG3, BZW1, C11orf96, C6orf62, CACYBP, CCDC59, CCL2, CCN1, CCNL1, CCT4, CD44, CDKN1A, CEBPB, CEBPD, CHD1, CHIC2, CHMP1B, CHORDC1, CITED2, CLEC2B, CLK1, COPS8, COQ10B, CRABP2, CRYAB, CSRNP1, CTNNAL1, CTSL, CXCL1, CXCL12, CXCL2, CXCL3, CYCS, CYP1B1, DDIT3, DDIT4, DDX21, DDX3X, DDX5, DNAJA1, DNAJB1, DNAJB4, DNAJB6, DUSP1, EGR1, EGR3, EIF1, EIF1AX, EIF1B, EIF4A1, EIF4A2, EIF4A3, EIF4E, EIF5, ELL2, ELOC, EMP1, ERRFI1, FAM133B, FGFR1, FNIP1, FOS, FOSB, FOXO3, FTL, FUS, GABARAPL1, GADD45A, GADD45B, GADD45G, GEM, GFPT2, GPBP1, GPRC5A, GTF2B, H2AX, H2AZ1, H3-3B, HBP1, HERPUD1, HES1, HEXIM1, HLA-E, HMOX1, HNRNPA0, HNRNPA2B1, HNRNPC, HNRNPH1, HNRNPH3, HNRNPU, HSP90AA1, HSP90AB1, HSPA1A, HSPA1B, HSPA6, HSPA8, HSPA9, HSPB1, HSPD1, HSPE1, HSPH1, ICAM1, ID1, ID2, ID3, IDI1, IER2, IER3, IER5, IFRD1, IGF1, IL6, INSIG1, INTS6, IRF1, IRS2, ITM2A, JMJD1C, JMJD6, JUN, JUNB, JUND, KDM6B, KLF10, KLF2, KLF4, KLF6, KLF9, LMNA, MAFB, MAFF, MAP1LC3B, MAP2K3, MAPKAPK2, MAPRE1, MAT2A, MCL1, MIDN, MLF1, MORF4L2, MRPL18, MT1A, MYC, MYLIP, NAA50, NABP1, NAMPT, NASP, NEU1, NFAT5, NFE2L2, NFIL3, NFKB1, NFKBIA, NFKBIZ, NNMT, NOP53, NPM1, NR4A1, NR4A2, NUFIP2, NXF1, OGN, OSER1, OSR2, PCF11, PDK4, PEA15, PHLDA1, PIM1, PIM3, PLAUR, PLIN2, PLK2, PLK3, PNRC1, PNRC2, PPP1R10, PPP1R15A, PPP1R15B, PPP2CA, PTGS2, PTP4A1, PXDC1, RAB21, RAB7A, RACK1, RASD1, RBBP6, RBM39, RBM7, RBM8A, REL, RGS16, RGS2, RHEB, RHOB, RND3, RPL21, RPL39, RPL9, RPS11, RPS20, RPS27, RPS29, RSRC2, RSRP1, RTN4, RYBP, SAP18, SAT1, SDCBP, SELENOK, SELENOP, SERPINE1, SERTAD1, SFPQ, SGK1, SH3BP5, SKIL, SLC20A1, SLC2A3, SLC38A2, SLC3A2, SOCS3, SOD2, SOX4, SPAG9, SPSB1, SQSTM1, SRGAP1, SRSF2, SRSF3, SRSF7, STAT3, STIP1, STMN1, TAF1D, TCEAL9, TCP1, TENT5A, TGIF1, THBS1, TIPARP, TLE4, TNFAIP3, TNFAIP6, TNFRSF12A, TOP1, TRA2A, TRA2B, TRIB1, TSC22D2, TSPYL2, TUBB2A, TUBB4B, TXN, UAP1, UBB, UBC, UBE2B, UBE2D3, UBE2S, UBL3, UGDH, VASN, VEGFA, WSB1, WTAP, XBP1, YME1L1, ZBTB20, ZC3H12A, ZC3HAV1, ZFAND2A, ZFAND5, ZFP36, ZFP36L1, ZFP36L2

Column: Table1.xlsx-Table_S9-Gao_PanFibroblast_c16_SFRP2_myofibroblast
Genes (182): ABI3BP, ADAM12, ADAMTS2, AEBP1, AHNAK, ANGPTL2, ANK2, ANXA1, ANXA2, ARL6IP5, ASPN, BEX3, BGN, BOC, C12orf75, C1R, C1S, C3, CCDC80, CCN1, CCN2, CCN5, CD99, CDH11, CERCAM, CHID1, CHPF, CILP, CILP2, CLEC11A, CLU, CNN2, COL14A1, COL16A1, COL1A1, COL1A2, COL3A1, COL5A1, COL5A2, COL6A1, COL6A2, COL6A3, COL8A1, COMP, COPZ2, CPXM1, CPXM2, CRABP2, CREB3L1, CRISPLD1, CST3, CTHRC1, CTSF, CTSH, CTSK, CXCL12, CYBRD1, CYP1B1, DCN, DHRS3, DPT, DPYSL3, EFEMP1, EFEMP2, ELN, FAP, FBLN1, FBLN2, FBN1, FGF7, FIBIN, FMOD, FNDC1, FSTL1, FTL, GABARAP, GAS1, GAS6, GLT8D2, GOLM1, GPNMB, GPX7, GPX8, HCFC1R1, HDLBP, HMCN1, IGF1, IGF2, IGFBP4, ISLR, ITGBL1, JTB, KDELR2, KDELR3, LGALS3, LOX, LOXL1, LRP1, LTBP2, LUM, LXN, LY6E, MAGED1, MDK, MEST, MFAP2, MGP, MMP2, MMP23B, MRC2, MT-ATP8, MT-ND4L, MT-ND5, MT-ND6, MXRA5, MXRA8, NFIB, NFIX, NNMT, NPC2, NREP, OGN, OLFML2B, OLFML3, OMD, OSR1, P4HA3, P4HB, PAM, PCOLCE, PDGFRL, PLA2G2A, PLD3, PLPP1, PLTP, PLXDC2, PODN, PPIB, PPIC, PRDX4, PRELP, PRICKLE1, PRSS23, PSAP, PTGER3, PTGFRN, PTGIS, RARRES1, RCN3, RGS3, S100A10, S100A13, SCRG1, SEMA3C, SERF2, SERPINE2, SERPINF1, SFRP1, SFRP2, SFRP4, SLC40A1, SMOC2, SPARC, SPON1, SPON2, SRPX, SSC5D, SSPN, SULF2, THBS2, THBS3, THBS4, THY1, TMED3, TMEM119, TSHZ2, TTC3, VAT1, VCAN, VIM, XG, ZFHX4

Column: Table1.xlsx-Table_S9-Gao_PanFibroblast_c17_STMN1_proliferative_fibroblast
Genes (179): ACTG1, ALDOA, ANP32B, ATP5F1A, ATP5MC2, ATP5MG, ATP5MJ, ATP5PO, BEX3, BNIP3, BNIP3L, BST2, BTF3, CCNG1, CIRBP, CLNS1A, COMMD6, COX7A2L, COX7C, CTNNAL1, DCXR, DDIT4, EEF1A1, EEF1B2, EEF1D, EEF2, EIF3D, EIF3E, EIF3F, EIF3G, EIF3H, EIF3L, EIF3M, EIF4A2, EIF4B, FAU, FBL, FHL2, GAPDH, GLUL, HMGB2, HMGN1, HNRNPA1, IGBP1, IGFBP5, IMPDH2, LDHB, LTA4H, MAGED2, MARCKSL1, MDK, MZT2A, NACA, NAP1L1, NBEAL1, NDRG2, NOP53, NPM1, NSA2, PABPC1, PDCD4, PEG3, PFDN5, PLAAT3, PRDX2, PTGES3, RACK1, RBMX, RBP1, RPL10, RPL10A, RPL11, RPL12, RPL13, RPL13A, RPL14, RPL15, RPL17, RPL18, RPL18A, RPL19, RPL21, RPL22, RPL23, RPL23A, RPL24, RPL26, RPL27, RPL27A, RPL28, RPL29, RPL3, RPL30, RPL31, RPL32, RPL34, RPL35, RPL35A, RPL36, RPL36A, RPL36AL, RPL37, RPL37A, RPL38, RPL39, RPL4, RPL41, RPL5, RPL6, RPL7, RPL7A, RPL8, RPL9, RPLP0, RPLP1, RPLP2, RPS10, RPS11, RPS12, RPS13, RPS14, RPS15, RPS15A, RPS16, RPS17, RPS18, RPS19, RPS2, RPS20, RPS21, RPS23, RPS24, RPS25, RPS26, RPS27, RPS27A, RPS28, RPS29, RPS3, RPS3A, RPS4X, RPS5, RPS6, RPS7, RPS8, RPS9, RPSA, RSL1D1, RSL24D1, RTRAF, SARAF, SELENOH, SELENOK, SELENOP, SLC25A6, SLC40A1, SMDT1, SMIM26, SMS, SNRPD2, SNRPE, SNRPN, SNU13, SOX4, SPINT2, ST13, STAR, STMN1, SYF2, TCEAL1, TCEAL4, TCEAL9, TMSB10, TOMM7, TRIR, TUBB, UBA52, UQCRB, UQCRH

Column: Table1.xlsx-Table_S9-Gao_PanFibroblast_c18_HHIP_SMC
Genes (263): ACTA2, ACTB, ACTG2, ACTN1, ADAMDEC1, ADH5, AKR7A2, ALDOA, ANAPC16, ANXA6, AOPEP, APCDD1, APOC1, APOE, ARL3, ARLN, ATP5F1A, ATP5F1B, ATP5F1C, ATP5F1D, ATP5F1E, ATP5IF1, ATP5MC1, ATP5MC2, ATP5MC3, ATP5ME, ATP5MF, ATP5MG, ATP5MJ, ATP5MK, ATP5PB, ATP5PD, ATP5PF, ATP5PO, B2M, BAG2, BEX3, BMP4, BSG, C12orf75, C2, CALD1, CAP1, CAPZA2, CARD16, CAV1, CAV2, CAVIN1, CAVIN3, CBR1, CBX6, CCDC107, CD151, CD9, CES1, CETN2, CFL1, CFL2, CHLSN, CISD1, CKB, CMIP, CNN1, COMMD6, COPS6, COPS9, CORO1C, COX17, COX4I1, COX6A1, COX6C, COX7A1, COX7A2, COX7B, COX7C, COXFA4, CRYAB, CSRP1, CTSC, CXCL14, CXCR4, DSTN, DYNLL1, ECH1, EDIL3, ELOB, ELOC, EMILIN1, FERMT2, FHL1, FLNA, FNBP1, FOXF1, GBP2, GLIPR1, GPX1, H3-3A, HHIP, HIKESHI, HLA-A, HLA-B, HLA-C, HMG20B, HMGB1, HSD17B6, HSPB1, ILK, IRAG1, ITM2C, JCHAIN, KCNMB1, LAMA4, LGALS1, LMOD1, LPP, LTBP1, MACROH2A1, MDH1, METTL26, MFAP4, MFAP5, MGLL, MICOS10, MICOS13, MMP23B, MRGPRF, MRPL23, MRPL33, MSRB2, MSRB3, MT-ND2, MT-ND4, MTLN, MYDGF, MYH11, MYL6, MYL9, MYLK, MYOCD, NBL1, NDUFA11, NDUFAF8, NDUFB1, NDUFB10, NDUFB11, NDUFB2, NDUFB4, NDUFB7, NDUFB8, NDUFB9, NDUFC2, NDUFS5, NDUFS6, NDUFS8, NEXN, NID1, NKX2-3, NOP53, NPNT, PARVA, PCDH18, PCDH7, PDIA5, PDLIM1, PDLIM3, PDLIM7, PFN1, PHF14, PITX1, PKIG, PLEKHO1, PLN, PLPP1, PMP22, POLE4, POLR2I, POSTN, PPDPF, PPIC, PPP1CC, PPP1R12A, PPP1R12B, PPP1R14A, PRDX2, PRNP, PROCR, PSMA4, PSMB6, PSME1, PTCH1, PTMS, PTS, RABAC1, RACK1, RAP1A, RBP1, RBPJ, RBPMS, RCN1, RGS10, RGS2, RPL10A, RPL13A, RPL27, RPL27A, RPS4Y1, RTL8A, RTL8C, RTRAF, S100A13, SARAF, SELENOK, SELENOM, SELENOS, SELENOT, SELENOW, SERPINB6, SF3B6, SH3BGRL, SLIRP, SLMAP, SMIM26, SMTN, SNU13, SOSTDC1, STMN1, STMN2, STX8, SVIL, SYNPO2, TAGLN, TBCB, TCEAL1, TCEAL4, TCEAL9, TCIM, TES, TGFB1I1, TGM2, THYN1, TM4SF1, TMEM176A, TMEM176B, TMEM47, TPI1, TPM1, TPM2, TRIR, TTLL7, TUBA1A, TUBB6, U2AF1, UBB, UBE2E3, UQCR11, UQCRQ, VCL, VPS29, WARS1, WDR1, WFDC1, WLS, WNT2B

Column: Table1.xlsx-Table_S9-Gao_PanFibroblast_c19_MMP1_fibroblast
Genes (213): ABRACL, ACSL4, ADAMTS2, ADM, AEBP1, AGTRAP, AKR1B1, ALDOA, ANGPTL2, ANPEP, ANTXR1, AP2S1, ARL4C, ATOX1, ATP6V0B, ATP6V0E1, B2M, BAX, BGN, BMP1, BNIP3, BPGM, BST2, C19orf53, C1QTNF6, C1S, CA12, CALR, CALU, CAPZB, CCL11, CD74, CD82, CERCAM, CHI3L1, CHN1, CMTM3, COL10A1, COL12A1, COL1A1, COL1A2, COL3A1, COL5A2, COL6A1, COL6A2, COL6A3, COL7A1, COTL1, CRABP2, CTHRC1, CTSB, CTSK, CXCL1, CXCL6, CYBA, DDIT4, DIO2, ENO1, EPSTI1, EVA1A, FAM20A, FAM20C, FAP, FBXO32, FKBP10, FTH1, FTL, FXYD5, G0S2, GABARAP, GAPDH, GBP1, GJA1, GK, GOLM1, GPX1, GRAMD1A, GREM1, GRINA, HAPLN3, HIF1A, HLA-A, HLA-B, HLA-C, HM13, HTRA3, ICAM1, IER3, IFI27, IFI6, IFITM1, IFITM3, IGFBP4, IL15RA, IL32, IL7R, INHBA, ISG15, ISG20, ISLR, ITGA5, KDELR2, LAP3, LDHA, LGALS1, LOXL2, LUM, LY6E, MDK, MFAP2, MIF, MME, MMP1, MMP11, MMP14, MMP2, MMP3, MSC, MT1E, MT1F, MT2A, MXRA5, MXRA8, MYDGF, NICOL1, NINJ1, NNMT, OSTC, P4HB, PARP14, PCOLCE, PDLIM4, PDPN, PERP, PFN1, PGAM1, PGK1, PHLDA1, PKIG, PKM, PLAU, PLAUR, PLOD2, POSTN, PPIB, PRDM1, PRELID1, PSMB8, PSMB9, PSME2, PTGES, PTK7, RAB13, RAB31, RABAC1, RAI14, RARRES2, RCN1, RCN3, RGS3, RIN2, RPL28, RPLP0, RPS27L, RUNX2, S100A11, S100A16, S100A6, SAT1, SEC61B, SEC61G, SELENOM, SERINC2, SERPINH1, SLC16A3, SLC39A14, SLC39A8, SMIM3, SOD2, SPHK1, SPON2, SQSTM1, STAT1, STEAP1, SULF1, SURF4, TAGLN2, TAP1, TAPBP, TDO2, TGFBI, TIMP1, TMEM132A, TMEM158, TMEM45A, TMSB10, TNC, TNFAIP3, TNFRSF12A, TNFRSF21, TNFSF10, TNIP1, TPI1, TSC22D1, TWIST1, TWIST2, TYMP, UBE2L6, WARS1, WIPI1, WNT2, WNT5A, WTAP

Column: Table1.xlsx-Table_S9-Gao_PanFibroblast_c20_CD74_antigen-presenting_fibroblast
Genes (165): ABI3BP, AKR1C3, ANKH, APOC1, APOE, ATP5MC1, ATP5MG, ATP5MJ, ATP5PF, ATP5PO, BEX3, C1GALT1, C1R, C1S, C1orf122, C2, CCN5, CD47, CD74, CFI, CHI3L1, CHI3L2, CHID1, CHMP1B, CIRBP, CLU, COL14A1, COLEC12, COMP, COX16, CP, CRISPLD1, CTSF, CTSH, CXCL12, CYBA, CYP1B1, DDIT4, DMAC1, DPP7, DPT, EBF1, ECRG4, EFEMP1, EIF3E, ELOB, ENPP2, FAM20A, FCGRT, FGF7, FTL, GAS1, GLIPR1, GLRX, GPX1, GYPC, HLA-DPB1, HLA-DRA, HLA-DRB1, IFI27L2, IGF1, IGFBP4, IL11RA, KCTD12, LUM, LXN, MDK, MESD, MMP2, MRPL57, MRPS6, MT-CYB, MT-ND1, MT-ND2, MT-ND4, MT-ND5, MT1X, MYDGF, NAA38, NBEAL1, NFIB, NID2, NNMT, NOP53, NPC2, OSR2, PCOLCE, PDGFRA, PLA2G2A, PLAAT4, PLPP1, PLPP3, PLTP, PPP3CA, PRDX4, PTGDS, PTGFR, RACK1, RARRES1, RBPJ, RPL10, RPL10A, RPL11, RPL12, RPL13, RPL13A, RPL15, RPL21, RPL23A, RPL26, RPL27A, RPL29, RPL3, RPL31, RPL32, RPL34, RPL35A, RPL39, RPL4, RPL41, RPL6, RPL7, RPL9, RPLP0, RPS12, RPS14, RPS15, RPS15A, RPS18, RPS19, RPS2, RPS20, RPS23, RPS27A, RPS3, RPS3A, RPS4X, RPS5, RPS6, RPS9, RPSA2, RSPO3, RSRP1, S100A13, SARAF, SCRG1, SELENOM, SELENOP, SERPINF1, SF3B6, SFRP1, SLC25A37, SMOC1, SNED1, SNU13, STEAP4, THBS4, TMEM100, TPD52L1, TRPS1, UQCRB, VCAM1, VCAN, VSIR, ZFP36L1

Column: Table1.xlsx-Table_S9-Hanley_NSCLC_alveolar
Genes (91): A2M, ADAM9, ADAMTS8, ADARB1, ADH1B, ANGPT1, AOC3, APLP2, BMP5, BTG1, CAMK2N1, CASS4, CCBE1, CD302, CD82, CDH11, CES1, COL13A1, COL21A1, COL6A5, CRIM1, CSRP1, DKK3, DST, FAT3, FBLN5, FGFR4, FHOD1, FMO2, FMO3, FRAS1, G0S2, GDF10, GPC3, GPM6B, GPX3, GRIA1, HMCN1, INMT, ITGA8, ITIH5, LBH, LIMCH1, LIMS1, LPL, LRRN3, LSAMP, LTBP2, MACF1, MAMDC2, MAOB, MCOLN2, MCOLN3, MFAP4, MYH10, MYO10, N4BP2L2, NEBL, NPNT, NTNG1, OMG, PIEZO2, PLEKHH2, PMP22, PPP1R14A, PRG4, PTGDS, PTGER4, QSOX1, RARRES2, RGCC, RGN, ROBO2, RSPO2, RSPO4, RYR2, SCN7A, SGCA, SLC40A1, SPINT2, SRGN, SVEP1, TBX2, TCF21, TGM2, TIMP3, TMEM108, TMT1A, TRPC6, WNT2, ZYX

Column: Table1.xlsx-Table_S9-Hanley_NSCLC_myofibroblast
Genes (218): ACTA2, ACTN1, ACTR2, ACTR3, ADAM12, ADAMTS12, AFAP1, ALDH1A3, ANGPTL2, ARL4C, ARPC2, ARPC3, ASPN, BASP1, BCAR1, BCAT1, BGN, BMP1, C12orf75, C1QTNF6, CA12, CALD1, CALU, CAP1, CCL19, CD276, CERCAM, CFL1, CHI3L1, CHN1, CHST11, CHSY1, CILP, CILP2, CMTM3, CNN1, COL10A1, COL11A1, COL12A1, COL18A1, COL1A1, COL1A2, COL3A1, COL4A1, COL4A2, COL5A1, COL5A2, COL5A3, COL6A3, COL7A1, COL8A1, CPXM1, CREB3L1, CTHRC1, CTSB, DSG2, DYNLT1, DYRK2, EGFL6, EGR2, EIF4E2, EIF4EBP1, ENC1, ENO1, ENTPD1, EPS8, EPSTI1, EVA1A, EVI2A, F2R, FAP, FARP1, FAT1, FBXO32, FHL3, FNDC1, FSCN1, FXYD5, GAPDH, GGCT, GJA1, GJB2, GOLM1, GPC1, GPC6, GPR68, GPX7, GREM1, GTF3C6, HAPLN3, HOPX, HTRA1, IGFBP2, IGFBP3, IKBIP, IL7R, INHBA, IRAG1, ISG15, ISLR, ITGA11, ITGA5, ITM2C, KDELR2, KDELR3, KIAA1217, KIF26B, LAMP5, LAYN, LEF1, LGALS1, LOXL2, LPP, LRRC15, LRRC32, MAP4K4, MARCKS, MARCKSL1, MFAP2, MICAL2, MMP1, MMP11, MMP14, MXRA5, MYH9, MYL6, MYL9, NAA10, NET1, NICOL1, NID2, NME1, NOTCH3, NREP, NTM, NXN, OSTC, P3H4, P4HA3, P4HB, PDGFC, PDLIM4, PDLIM7, PFN1, PHLDA1, PHLDA2, PKM, PLAU, PLEKHO1, PLIN3, PLK2, PLN, PLOD1, PLOD2, PMEPA1, PODNL1, POSTN, PPP1R14B, PRDM1, PRELID1, PRSS23, PTMA, PTN, PTPRE, PXDN, RAB13, RAB31, RAI14, RCN1, RGS16, RGS4, RUNX1, RUNX2, S100A16, SDC1, SERINC2, SERPINE1, SERPINH1, SEZ6L2, SHC1, SLC12A8, SLC16A3, SMC4, SMYD3, SNRPB, SPARC, SPATS2L, SPECC1, SPHK1, SUGCT, SULF1, SULF2, SURF4, TAGLN, TDO2, TENM4, TES, TGFBI, THBS2, THY1, TIMP1, TMEM158, TMEM208, TMEM54, TNC, TNFAIP6, TPM2, TPM4, TSPAN5, TUBA1C, TWIST1, TYMP, UNC5B, VCAM1, VCAN, VDR, WDR1, WNT5A

Column: Table1.xlsx-Table_S9-Henry_Prostate_fibroblast
Genes (123): ADM, AEBP1, AKAP12, AKR1C1, ANXA5, APOD, APOE, ARSG, BNIP3L, BTG3, C1R, C1S, C7, CCDC80, CCK, CCN1, CCND1, CEBPB, CFD, CFH, CLMP, COL6A1, COL6A2, COL6A3, CREB5, CRYAB, CST3, CTSK, CXCL1, CXCL8, DCN, DKK1, DKK3, DNAJB9, DPT, EFEMP1, EMP3, FBLN1, FBLN2, FGF2, FGF7, FGFR1, FST, FSTL1, FXYD6, G0S2, GEM, GPM6B, GPRC5A, GSN, GSTM3, GSTO1, HERPUD1, HSD11B1, HSPA5, IER3, IGF1, IGFBP2, IGFBP5, IGFBP6, IL32, IL33, IL6, INHBA, KCNK1, LAPTM4A, LGALS3BP, LIF, LMO4, LPAR1, LTBP4, LUM, MATN2, MFAP4, MGP, MGST1, MMP2, MPZL1, MT2A, NBL1, OAF, OSBPL8, PCOLCE, PCOLCE2, PDGFRA, PDPN, PID1, PLAT, PLIN2, PLPP3, PRELP, PRRX1, PTGDS, PTGS2, PTN, RARRES1, RARRES2, REEP5, RHOBTB3, RHOQ, RND3, SDC2, SERPINE2, SERPINF1, SERPING1, SFRP1, SFRP2, SLC39A14, SNCA, SOD3, SPOCK3, SPON2, TFPI, TFPI2, THAP2, THBS1, THBS2, TIMP1, TNFAIP6, TNFRSF12A, TWIST2, UAP1, UFM1

Column: Table1.xlsx-Table_S9-Henry_Prostate_smooth_muscle
Genes (99): ACTA2, ACTG2, ADAMTS1, ADAMTS4, ADIRF, ADRA2A, APOLD1, ATF3, BCAM, BGN, C11orf96, CALD1, CAVIN3, CCDC107, CKB, CNN1, COXFA4, COXFA4L2, CPE, CPM, CREM, CRISPLD2, CRYAB, CSRP1, DES, DSTN, ECRG4, EFHD1, EPAS1, EPS8, FHL1, FLNA, FOXC2, FRZB, FXYD1, GADD45B, GJA4, GPX3, HES4, HSPB1, ID4, IGFBP6, ISYNA1, JUNB, KCNE4, KIAA0040, KLF9, LBH, LGI4, LMOD1, LPP, MAP1B, MAT2A, MFGE8, MT1A, MT1E, MT1M, MT1X, MT2A, MTHFD2, MYC, MYH11, MYL6, MYL9, MYLK, NDUFS2, NOTCH3, NR4A1, PALLD, PCP4, PDGFRB, PDK4, PDLIM3, PLN, PPP1R14A, PTP4A3, RCAN2, RGS16, RGS5, RHOB, RRAD, S100A4, SH3BGRL, SLC25A4, SMTN, SOD3, SORBS2, STEAP4, SYNM, SYNPO2, TAGLN, TCEAL4, TIMP3, TINAGL1, TPM1, TPM2, TPPP3, ZFHX3, ZNF331
